Paper: PMC6849518
Gene lists read by software from the paper's tables and supplementary files (Rummagene). Names were converted to human gene symbols, whatever the organism studied; row order is not kept.

Column: MEC-26-1778-s002.csv--Reference_codon
Caption: Appendix S1 Mutations found present in replicate E. faecalis genomes across all treatments  Click here for additional data file
Genes (17): CAT, DOCK11, GAA, GCA, GCG, GGCT, GGT1, GLS, GLYAT, GUCY2C, PCYT1A, QPCT, SERPINA1, SFXN1, TBX1, TGM2, UGT8
